Paper: PMC9859536
Gene lists read by software from the paper's tables and supplementary files (Rummagene). Names were converted to human gene symbols, whatever the organism studied; row order is not kept.

Column: ijerph-20-00910.nxml--ICS
Caption: **Table 4**  Descriptive statistics for personal and professional growth by interpersonal communication style (ICS)CS2ES2SS2DS2RS2WS2
Genes (5): HLA-DRB1, GATD3, PAX3, MRPL58, RS1
